Gene lists read by software from the paper's tables and supplementary files (Rummagene). Names were converted to human gene symbols, whatever the organism studied; row order is not kept.

Genes (27): RPS11, RPS4X, RPS17, RPS18, RPS7, RPS29, RPS12, RPS2, RPS15, RPS28, RPS25, RPS10, RPS9, RPS24, RPS13, RPS3, RPS26, RPS8, RPS16, FAU, RPS21, RPS14, RPS19, RPS6, RPS5, RPS23, RPS20
Column: 1471-2148-7-107.nxml--A
Caption: RP ranged between 24 for RPS2 and only 1 for RPS27-2 and RPS29 (Table **2A**)  Structural characteristics of the cDNAs encoding RPs of (A) Senegalese sole, Solea senegalensis and (B) Atlantic halibut, Hippoglossus hippoglossus. Lengths of coding regions, available 5'-UTR, 3'-UTR and poly (A) tail distances from poly(A) signals are indicated. Asterisk (*) denotes RPS coding sequences that were derived partially or completely from sequences present in GenBank. ND, not detectedGeneRPSaRPS2RPS3RPS3aRPS4RPS5RPS6RPS7RPS8RPS9RPS10RPS11RPS12RPS13RPS14RPS15RPS15aRPS16RPS17RPS18RPS19RPS20RPS21RPS23RPS24RPS25RPS26RPS27-1RPS27-2RPS27aRPS28RPS29RPS30(B)RPS2*RPS27-2*RPS27-3RPS27-4RPS29*

Paper: PMC1933418
